Paper: PMC7680998
Source: Rummagene, which extracts columns of genes from supplementary tables. Genes are given as human symbols even where the study used another organism, and not in the table's order.

Column: fgene-11-578143.nxml--Name
Caption: regulators of the selected hub genes. The top 10 identified TFs were displayed in **Table 3**  Top 10 predicted transcription factors of hub genes by TRRUSTRELANFKB1NFICTWIST1SP1EGR1RELTWIST2ERGSTAT3
Genes (20): APOE, BGN, CCL2, CD44, CDH5, COL4A1, DCN, F3, FLT1, FN1, GFAP, LYVE1, PECAM1, PTPRC, SOX9, SPARC, SRGN, TGFBI, TIMP1, VWF

Column: fgene-11-578143.nxml--Key_TF
Caption: regulators of the selected hub genes. The top 10 identified TFs were displayed in **Table 3**  Top 10 predicted transcription factors of hub genes by TRRUSTRELANFKB1NFICTWIST1SP1EGR1RELTWIST2ERGSTAT3
Genes (10): EGR1, ERG, NFIC, NFKB1, REL, RELA, SP1, STAT3, TWIST1, TWIST2
